Paper: PMC7427568
Source: Rummagene, which extracts columns of genes from supplementary tables. Genes are given as human symbols even where the study used another organism, and not in the table's order.

Column: NIHMS1613941-supplement-4.xlsx-common_genes_down_regulated-gene_id
Caption: pathways included those related to epidermal growth factor signaling, consistent with reports in Drosophila (**Table S3**)
Genes (832): ABCA1 ACP6 ACTL8 ACVR2B ADAMTS1 ADAMTS8 ADAP2 ADARB1 ADAT3 ADCY3 ADD1 ADGRD1 ADGRE5 ADGRL1 ADNP2 AFF1 AGO1 AGO2 AGPAT1 AK1 AKAP11 AKIRIN2 ALPI ALX1 AMER1 AMH AMMECR1 ANGEL1 ANKRD9 ANKS6 ANO7 AP3D1 AP3S1 AP5B1 ARAP1 ARAP3 ARHGAP1 ARHGAP17 ARHGAP32 ARHGEF10 ARHGEF11 ARHGEF2 ARHGEF25 ARID3A ARSA ASAH2B ATF5 ATF6B ATF7IP ATG2A ATOSB ATP13A1 ATP5F1D ATP8B3 AUP1 AUTS2 AVPI1 AXIN2 B4GALT1 BACH2 BAD BAG3 BCAM BCKDK BCL9 BCL9L BCORL1 BDNF BICRA BMP2 BOLA2 BOLA2B BRD4 BRPF3 BST2 C11orf24 C19orf25 C1R C1orf21 C2orf78 CABYR CACNB2 CADM4 CALM3 CAMSAP3 CANT1 CAPN10 CAPN15 CARD16 CASP14 CBFA2T2 CBX2 CC2D1A CCDC120 CCDC86 CCN3 CCNF CCS CD101 CD2BP2 CD7 CDC14B CDCA2 CDCA3 CDCA5 CDKL5 CEBPA CELF5 CELSR2 CEP112 CFD CGA CGREF1 CHCHD10 CHD5 CHERP CHORDC1 CHRFAM7A CHRNA10 CHRNA7 CIC CIPC CISH CITED1 CIZ1 CLASP1 CLN6 CLPTM1 CNTFR COL1A1 COL20A1 COL4A4 COL6A1 COMTD1 CORO1A CPEB1 CPED1 CPM CPNE1 CRAMP1 CREM CRLF1 CRY2 CSNK1D CSTF2T CTDSP2 CTNS CTSV CUX1 CXCL16 CXXC1 CYP2C18 CYP2C19 CYP2R1 CYP2S1 DAB2IP DACT2 DACT3 DCAF5 DDN DDX39A DEDD2 DEFB1 DENND2C DENND5B DEPDC1B DGKZ DHRS2 DHX37 DIXDC1 DLX2 DLX4 DMBT1 DMBX1 DMTN DNAH11 DNAH3 DNAJB1 DNER DNMBP DNMT3L DNPEP DOCK5 DOCK6 DPPA2 DRC1 DTX4 DUS3L DUSP23 DUSP6 DUSP7 DYRK1B DYRK3 DYRK4 E2F5 E2F8 EAF1 EDA EDA2R EEFSEC EFNB1 EGFL7 EGLN2 EHBP1L1 EHMT2 ELP3 EMC10 EMD EML1 ENGASE EP300 EP400 EPAS1 EPN1 ERF ERN1 ESPL1 ETV4 ETV6 EVA1B EVC EXTL3 FAHD1 FAM149A FAM167A FAM171A1 FAM193A FAM193B FASTKD5 FBLN5 FBLN7 FBN2 FBRS FBRSL1 FBXL19 FCHO1 FGD1 FGF13 FHL3 FKBP4 FKBP9 FMNL3 FN3K FNDC7 FOXC2 FOXD4 FOXK1 FOXO1 FOXP2 FUOM FZD10 FZD4 FZD5 GABBR1 GABRE GAK GALK1 GARNL3 GDPD5 GIPC3 GJB2 GKAP1 GLIS2 GLYCTK GMIP GNA11 GNB2 GOLGA3 GOLGA8J GOLGA8N GOLGA8R GPC2 GPR153 GPR75 GPR83 GPRASP1 GPRASP2 GPRASP3 GPSM1 GRB10 GRID1 GRK3 GRK6 GRTP1 GSR GTF2F1 GTPBP1 GTSE1 GUSB GXYLT2 GYG2 H1-0 HAS2 HBA2 HCFC1 HDGFL2 HECTD3 HGH1 HGSNAT HHAT HIC2 HIPK2 HLA-E HLCS HMGB3 HMGXB4 HNRNPA0 HNRNPUL1 HNRNPUL2 HOXC13 HOXD13 HOXD9 HR HRK HS6ST1 HSP90AA1 HSPA1A HSPA1B HSPA6 HSPB3 HSPB7 HSPH1 HTRA1 ICOSLG IFT54 IGSF10 IGSF8 IL4R INCENP INPP5E INSL4 IPO4 IQCE IQSEC1 ITGA1 ITPKC JADE2 JUNB KAT6A KBTBD6 KCNE4 KCNQ2 KCTD13 KDM5B KDM5C KHDRBS3 KIAA0825 KIDINS220 KIF21B KIFC1 KIRREL1 KLC2 KLC3 KLF10 KLF11 KLF12 KLF13 KLF5 KLHL13 KLRK1 KMT2B KNDC1 KPNA4 KREMEN1 KRI1 LAMB2 LCT LINGO1 LIPE LITAF LMTK3 LMX1B LONRF1 LRFN1 LRFN3 LRIT3 LRP10 LRP3 LRP4 LRRC3 LRRC8A LRRCC1 LUZP2 LZTS2 M6PR MAFB MAGEA1 MAGED1 MAML1 MAMLD1 MAN2B2 MAP1S MAP3K11 MAP3K3 MAP3K9 MAP7 MAP7D2 MAPK4 MAPK8IP1 MAPK8IP2 MAPKAPK3 MARCHF9 MARK4 MAST3 MBD1 MCF2 MCIDAS MCM3AP MCOLN1 MED12 MED13L MED16 MEF2D MEGF9 MEIS3 MEX3D MFSD12 MGAT4B MGMT MIDEAS MKI67 MKNK2 MLLT1 MOB3A MORC2 MOSPD3 MPND MSLN MSX1 MVB12B MVP MXD4 MYBL2 MYEOV MYH14 MYO10 MYO6 MYO9B MYT1L NAGA NAPRT NAV1 NAV2 NAXE NCAM2 NCCRP1 NCK2 NCKAP5L NCOA1 NCOA5 NCOA6 NCOR2 NDST2 NECTIN1 NEU1 NEURL1 NHSL1 NKD2 NOC4L NOL6 NOP2 NOTCH3 NPAS2 NPIPB12 NPIPB13 NPIPB4 NPIPB5 NPR1 NPR3 NR2F1 NR4A2 NR4A3 NR6A1 NSMF NTN1 NUBP1 NUDT19 NUDT22 NXPH4 OAS3 ODAD2 OGFR OLFM1 OLFM2 OTOA OTOG P2RY2 P2RY6 PACSIN3 PAPLN PARD6G PBX2 PCDHB12 PCDHB13 PDE4A PDK3 PDK4 PDPK1 PEDS1 PELI3 PER1 PER3 PEX16 PFKL PGAP6 PHF2 PHRF1 PI3 PI4KA PIK3C2B PIK3R2 PIP5K1C PITPNC1 PITPNM1 PITX1 PJA1 PKIB PKP3 PLAC1 PLAGL1 PLAGL2 PLBD2 PLEKHG1 PLEKHG2 PLEKHG3 PLIN4 PLPBP PLPPR2 PNMA1 POLR1G POU2F1 PPP1CA PPP1R11 PPP1R13B PPP1R26 PPP1R3B PPP1R9B PPP2R3A PPP6R1 PRAME PRAP1 PRKAR2B PRKCB PRKCD PRKD2 PRR14 PRRC2A PRX PTBP1 PTGES PTMS PTOV1 PTPN23 PTPRU PTRH1 PWP2 PXDN PXYLP1 PYGO1 QRICH2 QTRT1 RAB11FIP5 RAB36 RAB3IL1 RAD23A RAD9A RALGAPA2 RALY RANGRF RAPSN RAVER1 RBBP6 RBM20 RFLNB RGMB RGS12 RGS14 RGS16 RGS2 RHCG RHOB RIMKLB RIMS4 RNASEH2C RNF150 RNF40 ROS1 RPRM RPS6KB2 RRM2 RRP12 RTL8B RTN4RL2 RUNX3 RYR2 SACK1D SACK1E SACK1H SAMD4B SAP130 SASH1 SATB1 SBSPON SCAF1 SCAF4 SCAP SCARA3 SCG5 SEC16A SEC61A1 SEC61A2 SECTM1 SELENON SEMA6B SEPTIN3 SERTAD3 SESN3 SETD1A SETD5 SEZ6L2 SF3B4 SGTA SH3PXD2B SHANK3 SHKBP1 SIK3 SIMC1 SIPA1 SIPA1L3 SIRT1 SIRT3 SKA1 SLC16A10 SLC25A23 SLC27A1 SLC29A4 SLC2A13 SLC33A2 SLC35A4 SLC35C1 SLC35E1 SLC35G5 SLC38A10 SLC39A4 SLC41A3 SLC45A4 SLC6A13 SLX1A SLX1B SMARCA4 SMARCD2 SMG7 SMPD1 SMURF1 SMYD5 SNED1 SNRK SNTA1 SOCS3 SP110 SPAG4 SPMIP4 SPN SPNS1 SPOCK1 SPR SPTLC3 SRCAP SRPX SRRM2 SRRM3 SSBP4 SSUH2 STAP2 STIM1 STXBP2 STYXL2 SUFU SUV39H1 SV2A SV2B SYDE1 SYNE1 SYNPO SYPL1 TACC2 TAF4 TAF6 TBC1D10B TBC1D13 TBC1D24 TBC1D30 TBCC TBX3 TBXA2R TCF20 TCIM TCN2 TEAD2 TEAD3 TECPR2 TEDC1 TEPSIN TESK1 TEX19 TGFBRAP1 TGIF2 TGM2 THAP4 TLE2 TMEM115 TMEM117 TMEM121 TMEM127 TMEM132A TMEM150A TMEM151A TMEM184B TMEM52 TMPPE TNFRSF10D TNFRSF19 TNFRSF1B TNK1 TOB1 TOB2 TOLLIP TONSL TP53INP2 TP53RK TPP1 TRAK1 TRAPPC9 TRIM26 TRIM28 TRIM44 TRIM62 TRIP10 TSC22D4 TSHZ1 TSPYL1 TSPYL4 TTC28 TTC7B TTLL12 TUB TUBB4B TUBGCP2 TUSC1 TWNK TXNDC2 TYMP UAP1L1 UBALD2 UBE2Z UBQLN2 UBQLN4 UGT3A1 ULK1 UPF1 UQCRC1 USF3 USP31 USP36 USP6NL UTP3 VEGFB VKORC1L1 VPS37B WASHC2C WBP11 WDR24 WDR55 WDR81 WIZ WNK2 WSB2 WWC3 XAGE2 XPR1 YLPM1 YWHAQ ZBED1 ZBED3 ZBED4 ZBTB12 ZBTB49 ZBTB9 ZC3H4 ZCCHC14 ZCCHC2 ZDHHC11 ZDHHC11B ZFAND3 ZFAND4 ZFP41 ZFTA ZFTRAF1 ZNF136 ZNF169 ZNF250 ZNF275 ZNF358 ZNF384 ZNF385A ZNF431 ZNF48 ZNF480 ZNF525 ZNF526 ZNF532 ZNF557 ZNF611 ZNF618 ZNF629 ZNF646 ZNF653 ZNF703 ZNF704 ZNF71 ZNF75D ZNF768 ZNF777 ZNF783 ZNF785 ZNF814 ZNF831 ZNF852 ZNG1E ZNRF3 ZSWIM5 ZXDA

Column: NIHMS1613941-supplement-4.xlsx-common_genes_down_regulated-gene_name
Caption: pathways included those related to epidermal growth factor signaling, consistent with reports in Drosophila (**Table S3**)
Genes (845): ABCA1 ACP6 ACTL8 ACVR2B ADAMTS1 ADAMTS8 ADAP2 ADARB1 ADAT3 ADCY3 ADD1 ADGRD1 ADGRL1 ADNP2 AFF1 AGO1 AGO2 AGPAT1 AK1 AKAP11 AKIRIN2 ALPI ALX1 AMER1 AMH AMMECR1 ANGEL1 ANKRD20A1 ANKRD9 ANKS6 ANO7 AP3D1 AP3S1 AP5B1 ARAP1 ARAP3 ARHGAP1 ARHGAP17 ARHGAP23 ARHGAP32 ARHGEF10 ARHGEF11 ARHGEF2 ARHGEF25 ARID3A ARSA ASAH2B ATF5 ATF6B ATF7IP ATG2A ATOSB ATP13A1 ATP5F1D ATP8B3 AUP1 AUTS2 AVPI1 AXIN2 B4GALT1 BACH2 BAD BAG3 BCAM BCKDK BCL9 BCL9L BCORL1 BDNF BICRA BMP2 BOLA2 BOLA2B BRD4 BRPF3 BST2 C11orf24 C19orf25 C1R C1orf21 C2orf78 CABYR CACNB2 CADM4 CALM3 CAMSAP3 CANT1 CAPN10 CAPN15 CARD16 CASP14 CBFA2T2 CBX2 CC2D1A CCDC120 CCDC86 CCNF CCS CD101 CD2BP2 CD7 CDC14B CDCA2 CDCA3 CDCA5 CDKL5 CEBPA CELF5 CELSR2 CEP112 CFD CGA CGREF1 CHCHD10 CHD5 CHERP CHORDC1 CHRFAM7A CHRNA10 CHRNA7 CIC CIPC CISH CITED1 CIZ1 CLASP1 CLN6 CLPTM1 CNTFR COL1A1 COL20A1 COL4A4 COL6A1 COMTD1 CORO1A CPEB1 CPED1 CPM CPNE1 CRAMP1 CREM CRLF1 CRY2 CSNK1D CSTF2T CTDSP2 CTNS CTSV CUX1 CXCL16 CXXC1 CYP2C18 CYP2C19 CYP2R1 CYP2S1 DAB2IP DACT2 DACT3 DCAF5 DDN DDX39A DEDD2 DEFB1 DENND2C DENND5B DEPDC1B DGKZ DHRS2 DHX37 DIXDC1 DLX2 DLX4 DMBT1 DMBX1 DMTN DNAH11 DNAH3 DNAJB1 DNER DNMBP DNMT3L DNPEP DOCK5 DOCK6 DPPA2 DRC1 DTX4 DUS3L DUSP23 DUSP6 DUSP7 DYRK1B DYRK3 DYRK4 E2F5 E2F8 EAF1 EDA EDA2R EEFSEC EFNB1 EGFL7 EGLN2 EHBP1L1 EHMT2 ELP3 EMC10 EMD EML1 ENGASE EP300 EP400 EPAS1 EPN1 ERF ERN1 ESPL1 ETV4 ETV6 EVA1B EVC EXTL3 F8A1 F8A2 F8A3 FAHD1 FAM149A FAM167A FAM171A1 FAM193A FAM193B FASTKD5 FBLN5 FBLN7 FBN2 FBRS FBRSL1 FBXL19 FCHO1 FGD1 FGF13 FHL3 FKBP4 FKBP9 FMNL3 FN3K FNDC7 FOXC2 FOXD4 FOXK1 FOXO1 FOXP2 FUOM FZD10 FZD4 FZD5 GABBR1 GABRE GAK GALK1 GARNL3 GDPD5 GIPC3 GJB2 GKAP1 GLIS2 GLYCTK GMIP GNA11 GNB2 GOLGA3 GOLGA8J GOLGA8N GOLGA8R GPC2 GPR153 GPR75 GPR83 GPRASP1 GPRASP2 GPRASP3 GPSM1 GRB10 GRID1 GRK3 GRK6 GRTP1 GSR GTF2F1 GTPBP1 GTSE1 GUSB GXYLT2 GYG2 H1-0 H2BC14 H2BC3 H3C3 HAS2 HBA2 HCFC1 HDGFL2 HECTD3 HGH1 HGSNAT HHAT HIC2 HIPK2 HLA-E HLCS HMGB3 HMGXB4 HNRNPA0 HNRNPUL1 HNRNPUL2 HOXC13 HOXD13 HOXD9 HR HRK HS6ST1 HSP90AA1 HSPA1A HSPA1B HSPA6 HSPB3 HSPB7 HSPH1 HTRA1 ICOSLG IFT54 IGSF10 IGSF8 IL4R INCENP INPP5E INSL4 IPO4 IQCE IQSEC1 ITGA1 ITPKC JADE2 JUNB KAT6A KBTBD6 KCNE4 KCNQ2 KCTD13 KDM5B KDM5C KHDRBS3 KIAA0825 KIDINS220 KIF21B KIFC1 KIRREL1 KLC2 KLC3 KLF10 KLF11 KLF12 KLF13 KLF5 KLHL13 KLRK1 KMT2B KNDC1 KPNA4 KREMEN1 KRI1 LAMB2 LCOR LCT LINGO1 LIPE LITAF LMTK3 LMX1B LONRF1 LRFN1 LRFN3 LRIT3 LRP10 LRP3 LRP4 LRRC3 LRRC8A LRRCC1 LUZP2 LZTS2 M6PR MAFB MAGEA1 MAGED1 MAML1 MAMLD1 MAN2B2 MAP1S MAP3K11 MAP3K3 MAP3K9 MAP7 MAP7D2 MAPK4 MAPK8IP1 MAPK8IP2 MAPKAPK3 MARCHF9 MARK4 MAST3 MBD1 MCF2 MCIDAS MCM3AP MCOLN1 MED12 MED13L MED16 MEF2D MEGF9 MEIS3 MEX3D MFSD12 MGAT4B MGMT MIDEAS MKI67 MKNK2 MLLT1 MOB3A MORC2 MOSPD3 MPND MRM1 MSLN MSX1 MVB12B MVP MXD4 MYBL2 MYEOV MYH14 MYO10 MYO6 MYO9B MYT1L NAGA NAPRT NATD1 NAV1 NAV2 NAXE NCAM2 NCCRP1 NCK2 NCKAP5L NCOA1 NCOA5 NCOA6 NCOR2 NDST2 NECTIN1 NEU1 NEURL1 NHSL1 NKD2 NOC4L NOL6 NOP2 NOTCH3 NPAS2 NPIPB3 NPIPB4 NPIPB5 NPR1 NPR3 NR2E3 NR2F1 NR4A2 NR4A3 NR6A1 NSMF NTN1 NUBP1 NUDT19 NUDT22 NXPH4 OAS3 ODAD2 OGFR OLFM1 OLFM2 OTOA OTOG P2RY2 P2RY6 PACSIN3 PAGR1 PAPLN PARD6G PBX2 PCDHB12 PCDHB13 PDE4A PDK3 PDK4 PDPK1 PEDS1 PELI3 PER1 PER3 PEX16 PFKL PGAP6 PHF2 PHRF1 PI3 PI4KA PIK3C2B PIK3R2 PIP5K1C PITPNC1 PITPNM1 PITX1 PJA1 PKIB PKP3 PLAC1 PLAGL1 PLAGL2 PLBD2 PLEKHG1 PLEKHG2 PLEKHG3 PLIN4 PLPBP PNMA1 POLR1G POU2F1 PPP1CA PPP1R11 PPP1R13B PPP1R26 PPP1R3B PPP1R9B PPP2R3A PPP6R1 PRAG1 PRAME PRAP1 PRKAR2B PRKCB PRKCD PRKD2 PRR14 PRRC2A PRRC2B PRX PTBP1 PTGES PTMS PTOV1 PTPN23 PTPRU PTRH1 PWP2 PXDN PXYLP1 PYGO1 QRICH2 QTRT1 RAB11FIP5 RAB36 RAB3IL1 RAD23A RAD9A RALGAPA2 RALY RANGRF RAPSN RAVER1 RBBP6 RBM20 RFLNB RGMB RGS12 RGS14 RGS16 RGS2 RHCG RHOB RIMKLB RIMS4 RNASEH2C RNF150 RNF40 ROS1 RPRM RPS6KB2 RRM2 RRP12 RTL8B RTN4RL2 RUNX3 RYR2 SACK1D SACK1E SACK1H SAMD4B SAP130 SASH1 SATB1 SBSPON SCAF1 SCAF4 SCAP SCARA3 SCG5 SDIM1 SEC16A SEC61A1 SEC61A2 SECTM1 SELENON SEMA6B SEPTIN3 SERTAD3 SESN3 SETD1A SETD5 SEZ6L2 SF3B4 SGTA SH3PXD2B SHANK3 SHKBP1 SIK3 SIMC1 SIPA1 SIPA1L3 SIRT1 SIRT3 SKA1 SLC16A10 SLC25A23 SLC27A1 SLC29A4 SLC2A13 SLC33A2 SLC35A4 SLC35C1 SLC35E1 SLC35G5 SLC38A10 SLC39A4 SLC41A3 SLC45A4 SLC6A13 SLX1A SLX1B SMARCA4 SMARCD2 SMG7 SMPD1 SMURF1 SMYD5 SNED1 SNRK SNTA1 SOCS3 SP110 SPAG4 SPMIP4 SPN SPNS1 SPOCK1 SPR SPTLC3 SRCAP SRPX SRRM2 SRRM3 SSBP4 SSUH2 STAP2 STIM1 STXBP2 SUFU SUV39H1 SV2A SV2B SYDE1 SYNE1 SYNPO SYPL1 TACC2 TAF4 TAF6 TBC1D10B TBC1D13 TBC1D24 TBC1D30 TBCC TBX3 TBXA2R TCF20 TCIM TCN2 TEAD2 TEAD3 TECPR2 TEDC1 TEPSIN TESK1 TEX19 TGFBRAP1 TGIF2 TGM2 THAP4 TLE2 TMEM115 TMEM117 TMEM121 TMEM127 TMEM132A TMEM150A TMEM151A TMEM184B TMEM52 TMPPE TNFRSF10D TNFRSF19 TNFRSF1B TNK1 TOB1 TOB2 TOLLIP TONSL TP53INP2 TP53RK TPP1 TRAK1 TRAPPC9 TRIM26 TRIM28 TRIM44 TRIM62 TRIP10 TSC22D4 TSHZ1 TSPYL1 TSPYL4 TTC28 TTC7B TTLL12 TUB TUBB4B TUBGCP2 TUSC1 TXNDC2 TYMP UAP1L1 UBALD2 UBE2Z UBQLN2 UBQLN4 UGT3A1 UHRF1 ULK1 UPF1 UQCRC1 USF3 USP31 USP36 USP6NL UTP3 VEGFB VKORC1L1 VPS37B WASHC2C WBP11 WDR24 WDR55 WDR81 WIZ WNK2 WSB2 WWC3 XAGE2 XPR1 YLPM1 YWHAQ ZBED1 ZBED3 ZBED4 ZBTB12 ZBTB49 ZBTB9 ZC3H4 ZCCHC14 ZCCHC2 ZDHHC11 ZDHHC11B ZFAND3 ZFAND4 ZFP41 ZFTA ZFTRAF1 ZNF136 ZNF169 ZNF250 ZNF275 ZNF280B ZNF358 ZNF384 ZNF385A ZNF431 ZNF48 ZNF480 ZNF525 ZNF526 ZNF532 ZNF557 ZNF611 ZNF618 ZNF629 ZNF646 ZNF653 ZNF703 ZNF704 ZNF71 ZNF75D ZNF768 ZNF777 ZNF783 ZNF785 ZNF8 ZNF814 ZNF831 ZNF852 ZNG1E ZNRF3 ZSWIM5 ZXDA

Column: NIHMS1613941-supplement-4.xlsx-common_genes_UP_regulated-gene_id
Caption: pathways included those related to epidermal growth factor signaling, consistent with reports in Drosophila (**Table S3**)
Genes (736): AASDHPPT ABCG2 ABHD15 ACADM ACAT2 ACLY ACOT1 ACSL5 ACTR3C ACTR6 ADAM10 ADAM9 ADAMTS13 ADAMTS16 ADORA2B ADSS1 AGA AGL AHNAK2 AKNAD1 AKR1A1 AKTIP ALDH1L2 ALDH4A1 ALDOC ALPK2 ANKRD1 ANKRD24 ANLN ANXA2 ANXA4 AP3S2 AP4E1 APOL1 APPL1 ARF4 ARG2 ARHGAP29 ARHGAP40 ARHGEF16 ARHGEF37 ARL2 ARL3 ARL4A ARPC5 ARPIN-AP3S2 ARPP19 ARRDC3 ARRDC4 ARSI ARVCF ASNS ASPH ASRGL1 ATP2B1 ATP5IF1 ATP6V0E2 ATR ATXN10 B2M B4GALNT1 B9D1 BBOF1 BBS2 BBS4 BBS9 BCAP29 BCAS2 BCDIN3D BCKDHA BCKDHB BCL6 BDH1 BEST3 BET1 BEX3 BIK BLOC1S5 BMP4 BMP5 BSCL2 BTD BTF3L4 BUB3 C11orf86 C1D C1GALT1 C1orf52 C2 C5orf22 C6orf132 C6orf62 CA12 CALB2 CALML4 CARD14 CARMIL1 CAV1 CAVIN2 CBS CBX1 CCDC18 CCDC25 CCDC78 CCDC80 CCL2 CCN1 CCNG1 CCNYL1 CD46 CD70 CDC123 CDC23 CDC50A CDC6 CDH2 CDIN1 CDK2AP1 CDKN2B CDKN2C CENPH CENPS CFAP418 CFAP96 CFB CHD1L CHM CHST13 CHST4 CITED2 CLDN3 CLDN4 CLDN7 CLIP4 CLMB CMBL CMPK1 CNN3 CNTNAP3 CNTNAP4 COBLL1 COG4 COG6 COL11A2 COL25A1 COL9A2 COMT COX15 COX4I1 COX6B1 CPNE7 CRACDL CREB5 CREBL2 CRIP2 CRYBG2 CRYZ CSDE1 CSE1L CTPS1 CUEDC1 CUTC CX3CL1 CYB561A3 DAPK1 DBNDD1 DBT DCAF6 DCAKD DCLK2 DCST2 DCUN1D1 DDOST DDX60L DEGS1 DEMA1 DENND11 DENND1B DENND2A DENND3 DET1 DHTKD1 DISP2 DKK3 DMRTA1 DNAAF8 DNAJB4 DNAJC19 DNAJC6 DNAL4 DPYSL2 DRAM2 DRC10 DRC3 DRC9 DSTN DTD2 DTWD2 DYNC2LI1 DYNLT2B DYNLT3 EDIL3 EDN1 EEA1 EFHC1 EFNA5 EIF2D EIF5AL1 ELAPOR1 ELAVL2 ELL3 ELOVL6 ELP4 ELP6 EMC1 EME1 EMILIN1 ENO1 ENO2 ENTPD5 ERGIC2 ERMAP ERO1A ETS1 EVA1A EVI5L EXPH5 F2RL1 F3 FAM120A FAM149B1 FAM229B FAM9B FANCC FAR2 FAXDC2 FBXO21 FBXO28 FBXO44 FBXO6 FERRY3 FGF1 FGGY FHAD1 FIBCD1 FIG4 FILIP1 FMC1 FNBP1L FOLR1 FRAT1 FRK FRRS1 FRY FYTTD1 GADD45A GALNT9 GARS1 GBP2 GBP3 GCGR GCH1 GCLM GCNT2 GDA GFM2 GGCT GGT5 GLIPR2 GLRB GLS GNE GNG12 GNPTAB GOLGA8B GOLM2 GOLPH3L GOLT1B GPALPP1 GPBP1L1 GPLD1 GPR180 GPR39 GPR87 GRAMD2B GRIN2C GRIP2 GSDMB GTF2IRD2 GTF2IRD2B HBS1L HDGFL3 HECW1 HIBADH HIF1A HINT2 HKDC1 HMGB2 HMGCL HMGN4 HOOK1 HPS5 HRH1 HS2ST1 HSBP1 HSDL2 HTR1D IDH2 IFT172 IFT20 IFT70B IKBIP IL17RE ING4 INHBE INPP4B INTS13 IP6K3 IPO11 IQCH IQGAP2 IRAK4 IST1 ITGAE ITGAV ITGB3 ITGB8 ITGBL1 JAG1 JAZF1 KBTBD4 KCMF1 KCNK2 KIF3A KIFAP3 KLF7 KLHL27 KNSTRN KPNB1 KRABD2 KRT15 KRT16 LAD1 LAMA1 LAMB3 LAMC2 LANCL1 LBR LDB3 LEPR LOXL1 LPP LRP2 LRP8 LRRC28 LRRC40 LRRC49 LRRC8D LTBP2 LUM LURAP1L LYPD6 LZIC MAL2 MAMDC2 MAML2 MANEA MAP3K2 MARCHF10 MARVELD2 MATCAP2 MATN2 MB MBLAC2 MBNL1 MCCC1 MCM7 MCOLN2 MECR MED14 MED18 MED19 MEGF6 MEIOC MEMO1 METTL15 MFSD1 MFSD6 MGLL MIER1 MIF4GD MMP13 MMP24 MNS1 MOB4 MORN1 MR1 MRPL33 MST1 MT1E MT2A MTHFSD MTMR6 MTPN MTR MUC16 MUC4 MUTYH MXI1 MYCBP MYO15A MYO5C MYOM1 MYSM1 MZT1 N4BP2 NAAA NABP1 NAPG NBPF6 NBR1 NDC1 NDUFAF1 NDUFB5 NEBL NEK7 NIBAN1 NINJ2 NIP7 NIPAL3 NIPSNAP1 NIPSNAP2 NIPSNAP3A NLN NME3 NMNAT1 NPEPPS NPHP1 NPIPA3 NRAS NRP1 NT5M NUDT13 NUDT6 NUP133 NXT2 OAZ3 ODF2L OIP5 OMA1 OPA1 OPN3 OSBPL7 OSCP1 OSGIN2 OSTM1 OXCT1 P2RX6 P4HA1 PAK2 PALLD PALMD PALS1 PAN2 PANX1 PBLD PCSK5 PCYOX1L PCYT2 PDE4DIP PDE6D PDGFB PDGFC PDZK1 PEF1 PEG10 PELI2 PEX12 PFDN6 PFKFB4 PGAP3 PHGDH PI4K2B PIGK PIGL PIGV PIK3CD PIPOX PITHD1 PKD1L2 PKD2 PLAC8 PLAU PLB1 PLCE1 PLD1 PLEKHB1 PLEKHG4B PLOD2 PLPP1 PNMA2 PPIL1 PPP1CB PPP2R2B PRDX1 PRELID3A PRELID3B PRKCH PROCA1 PRPSAP2 PRR15 PTBP2 PTBP3 PTGER4 PTGS1 PTP4A3 PTPN14 PUS10 PYGL PYROXD2 QPCTL RAB11A RAB30 RAB31 RAB3IP RAB5A RAB8B RAB9A RAMP1 RAP1GAP RBM34 RCN1 REEP3 REPS2 RFESD RFFL RGS20 RHBDL3 RHOT1 RIMBP3C RMDN1 RNF13 RNF167 ROM1 RPA2 RPL15 RPL17-C18orf32 RPL34 RRAD RSPH3 RWDD2B S100A2 S100A3 SAP30 SARM1 SBK2 SCAMP1 SCD SCN8A SCNN1A SCNN1D SCO1 SCPEP1 SCUBE1 SDC2 SDHB SEC23B SEC61B SEL1L3 SEMA3C SEMA3D SEMA3G SEMA7A SEPSECS SERINC1 SERPINE1 SERPINF1 SESN1 SESTD1 SF3A3 SH3KBP1 SHOC1 SIKE1 SKIC3 SKIC8 SKIDA1 SLC12A6 SLC16A12 SLC26A1 SLC26A2 SLC27A2 SLC2A11 SLC35A1 SLC35A3 SLC35D2 SLC38A2 SLC38A6 SLC41A2 SLC46A3 SLC6A12 SLC6A15 SLC7A11 SLFN5 SMC2 SMIM14 SNAP25 SNAPC5 SNAPIN SNRPD3 SNRPN SNUPN SNURF SNX10 SNX7 SOAT1 SORCS2 SPACA9 SPARC SPATA12 SPINT1 SPINT2 SPSB4 SRD5A1 SRD5A3 SRGAP2C SRPRA SSC4D ST3GAL3 ST3GAL5 STARD3NL STAT1 STEAP4 STK26 STMN1 STN1 STOML1 STRN3 STXBP3 SULT1A2 SUSD2 SYTL2 TAF12 TAGLN TCEA3 TCEAL1 TCP11L1 TENM2 TFPI2 TGFB2 TGM1 THAP2 THBS1 THBS3 THNSL1 TIMP4 TKFC TLCD1 TLCD4 TLCD4-RWDD3 TLN2 TLR4 TM2D1 TMCC2 TMED2 TMED3 TMED5 TMED7 TMEM102 TMEM107 TMEM135 TMEM144 TMEM230 TMEM234 TMEM243 TMEM263 TMEM40 TMEM52B TMEM53 TMEM87B TMEM9B TMOD3 TMPRSS5 TMSB4X TMTC3 TMX1 TMX3 TNC TNIK TPK1 TPX2 TREX1 TRIM45 TRIQK TRIT1 TSPAN2 TSPAN31 TSPO TTC23 TTC39A TTLL1 TUBA1A TVP23B UACA UBE2E1 UBE2K UBXN2A UEVLD UQCRH USP18 VAMP7 VAPA VIPAS39 VIPR1 VMP1 VPS13C VPS4A VPS4B VPS9D1 VXN WDR35 WLS YAP1 YIPF6 YRDC ZCRB1 ZCWPW1 ZMYM6 ZNF184 ZNF362 ZNF644 ZNF675 ZNF775 ZNF860 ZP3 ZSWIM7 ZZZ3

Column: NIHMS1613941-supplement-4.xlsx-common_genes_UP_regulated-gene_name
Caption: pathways included those related to epidermal growth factor signaling, consistent with reports in Drosophila (**Table S3**)
Genes (746): AASDHPPT ABCG2 ABHD15 ACACA ACADM ACAT2 ACBD6 ACLY ACOT1 ACSL5 ACTR3C ACTR6 ADAM10 ADAM9 ADAMTS13 ADAMTS16 ADORA2B ADSS1 AGA AGL AHNAK2 AKNAD1 AKR1A1 AKTIP ALDH1L2 ALDH4A1 ALDOC ALPK2 ANKRD1 ANKRD24 ANKRD34A ANLN ANXA2 ANXA4 ANXA8 ANXA8L1 AP3S2 AP4E1 APOL1 APPL1 ARF4 ARG2 ARHGAP29 ARHGAP40 ARHGEF16 ARHGEF37 ARL2 ARL3 ARL4A ARPC5 ARPIN-AP3S2 ARPP19 ARRDC3 ARRDC4 ARSI ARVCF ASNS ASPH ASRGL1 ATP2B1 ATP5IF1 ATP6V0E2 ATR ATXN10 B2M B4GALNT1 B9D1 BBOF1 BBS2 BBS4 BBS9 BCAP29 BCAS2 BCDIN3D BCKDHA BCKDHB BCL6 BDH1 BEST3 BET1 BEX3 BIK BLOC1S5 BMP4 BMP5 BSCL2 BTD BTF3L4 BUB3 C11orf86 C1D C1GALT1 C1orf52 C2 C5orf22 C6orf132 C6orf62 C8orf44-SGK3 CA12 CALB2 CALML4 CARD14 CARMIL1 CAV1 CAVIN2 CBS CBX1 CCDC163 CCDC18 CCDC25 CCDC78 CCDC80 CCL2 CCN1 CCNG1 CCNYL1 CD46 CD70 CDC123 CDC23 CDC50A CDC6 CDH2 CDIN1 CDK2AP1 CDKN2B CDKN2C CENPH CFAP418 CFAP96 CFB CHD1L CHM CHST13 CHST4 CITED2 CLDN3 CLDN4 CLDN7 CLIP4 CLMB CMBL CMPK1 CNN3 CNTNAP3 CNTNAP4 COBLL1 COG4 COG6 COL11A2 COL25A1 COL9A2 COMT COX15 COX4I1 COX6B1 CPNE7 CRACDL CREB5 CREBL2 CRIP1 CRIP2 CRYBG2 CRYZ CSDE1 CSE1L CTPS1 CUEDC1 CUTC CX3CL1 CYB561A3 DAPK1 DBNDD1 DBT DCAF6 DCAKD DCLK2 DCST2 DCUN1D1 DDOST DDX60L DEGS1 DEMA1 DENND11 DENND1B DENND2A DENND3 DET1 DHTKD1 DISP2 DKK3 DMRTA1 DNAAF8 DNAJB4 DNAJC19 DNAJC6 DNAL4 DPYSL2 DRAM2 DRC10 DRC3 DRC9 DSTN DTD2 DTWD2 DUSP14 DYNC2LI1 DYNLT2B DYNLT3 EDIL3 EDN1 EEA1 EFHC1 EFNA5 EIF2D EIF5AL1 ELAPOR1 ELAVL2 ELL3 ELOVL6 ELP4 ELP6 EMC1 EME1 EMILIN1 ENO1 ENO2 ENTPD5 ERGIC2 ERMAP ERO1A ETS1 EVA1A EVI5L EXPH5 F2RL1 F3 FAM120A FAM149B1 FAM229B FAM9B FANCC FAR2 FAXDC2 FBXO21 FBXO28 FBXO44 FBXO6 FERRY3 FGF1 FGGY FHAD1 FIBCD1 FIG4 FILIP1 FNBP1L FOLR1 FRAT1 FRK FRRS1 FRY FYTTD1 GADD45A GALNT9 GBP2 GBP3 GCGR GCH1 GCLM GCNT2 GDA GFM2 GGCT GGT5 GLIPR2 GLRB GLS GNE GNG12 GNPTAB GOLGA8B GOLM2 GOLPH3L GOLT1B GPALPP1 GPBP1L1 GPLD1 GPR180 GPR39 GPR75-ASB3 GPR87 GRAMD2B GRIN2C GRIP2 GSDMB GTF2IRD2 GTF2IRD2B HBS1L HDGFL3 HECW1 HIBADH HIF1A HINT2 HKDC1 HMGB2 HMGCL HMGN4 HOMEZ HOOK1 HPS5 HRH1 HS2ST1 HSBP1 HSDL2 HTR1D IDH2 IFT172 IFT20 IKBIP IL17RE ING4 INHBE INPP4B INTS13 IP6K3 IPO11 IQCH IQGAP2 IRAK4 IST1 ITGAE ITGAV ITGB3 ITGB8 ITGBL1 JAG1 JAZF1 KBTBD4 KCMF1 KCNK2 KIF3A KIFAP3 KLF7 KLHL27 KNSTRN KPNB1 KRABD2 KRT15 KRT16 LAD1 LAMA1 LAMB3 LAMC2 LANCL1 LBR LDB3 LEPR LOXL1 LPP LRP2 LRP8 LRRC28 LRRC40 LRRC49 LRRC8D LTBP2 LUM LURAP1L LYPD6 LZIC MAL2 MAMDC2 MAML2 MANEA MAP3K2 MARCHF10 MARVELD2 MATCAP2 MATN2 MB MBLAC2 MBNL1 MCCC1 MCM7 MCOLN2 MECR MED14 MED18 MED19 MEGF6 MEIOC MEMO1 METTL15 MFSD1 MFSD6 MGLL MIER1 MIF4GD MMP13 MMP24 MNS1 MOB4 MORN1 MR1 MRPL33 MST1 MT1E MT2A MTHFSD MTMR6 MTPN MTR MUC16 MUC4 MUTYH MXI1 MYCBP MYO15A MYO5C MYOM1 MYSM1 MZT1 N4BP2 NAAA NABP1 NAPG NBPF6 NBR1 NDC1 NDUFAF1 NDUFB5 NEBL NEK7 NIBAN1 NINJ2 NIP7 NIPAL3 NIPSNAP1 NIPSNAP2 NIPSNAP3A NLN NME3 NMNAT1 NPEPPS NPHP1 NPIPA3 NRAS NRP1 NT5M NUDT13 NUDT6 NUP133 NXT2 OAZ3 ODF2L OIP5 OMA1 OPA1 OPN3 OSBPL7 OSCP1 OSGIN2 OSTM1 OXCT1 P2RX6 P4HA1 PAK2 PALLD PALMD PALS1 PAN2 PANX1 PBLD PCSK5 PCYOX1L PCYT2 PDE4DIP PDE6D PDGFB PDGFC PDZK1 PEF1 PEG10 PELI2 PEX12 PFDN6 PFKFB4 PGAP3 PHGDH PI4K2B PIGK PIGL PIGV PIK3CD PIPOX PITHD1 PKD1L2 PKD2 PLAC8 PLAU PLB1 PLCE1 PLD1 PLEKHB1 PLEKHG4B PLOD2 PLPP1 PNMA2 PPIL1 PPP1CB PPP2R2B PRDX1 PRELID3A PRELID3B PRKCH PROCA1 PRPSAP2 PRR15 PTBP2 PTBP3 PTGER4 PTGS1 PTP4A3 PTPN14 PUS10 PYGL PYROXD2 QPCTL RAB11A RAB30 RAB31 RAB3IP RAB5A RAB8B RAB9A RAMP1 RAP1GAP RBM34 RCN1 REEP3 REPS2 RFESD RFFL RGS20 RHBDL3 RHOT1 RIMBP3C RMDN1 RNF13 RNF167 ROM1 RPA2 RPL15 RPL17-C18orf32 RPL34 RRAD RSPH3 RWDD2B S100A2 S100A3 SAP30 SARM1 SBK2 SCAMP1 SCD SCN8A SCNN1A SCNN1D SCO1 SCPEP1 SCUBE1 SDC2 SDHB SEC22B SEC23B SEC61B SEL1L3 SEMA3C SEMA3D SEMA3G SEMA7A SEPSECS SERINC1 SERPINE1 SERPINF1 SESN1 SESTD1 SF3A3 SH3KBP1 SHOC1 SIKE1 SKIC3 SKIC8 SKIDA1 SLC12A6 SLC16A12 SLC26A1 SLC26A2 SLC27A2 SLC2A11 SLC30A4-AS1 SLC35A1 SLC35A3 SLC35D2 SLC38A2 SLC38A6 SLC41A2 SLC46A3 SLC6A12 SLC6A15 SLC7A11 SLFN5 SMC2 SMIM14 SNAP25 SNAPC5 SNAPIN SNRPD3 SNRPN SNUPN SNURF SNX10 SNX7 SOAT1 SORCS2 SPACA9 SPARC SPATA12 SPINT1 SPINT2 SPSB4 SRD5A1 SRD5A3 SRGAP2C SRPRA SSC4D ST3GAL3 ST3GAL5 STARD3NL STAT1 STEAP4 STK26 STMN1 STN1 STOML1 STRN3 STXBP3 SULT1A2 SUSD2 SYTL2 TAF12 TAGLN TCEA3 TCEAL1 TCP11L1 TENM2 TFPI2 TGFB2 TGM1 THAP2 THBS1 THBS3 THNSL1 TIMP4 TKFC TLCD1 TLCD4 TLCD4-RWDD3 TLN2 TLR4 TM2D1 TMCC2 TMED2 TMED3 TMED5 TMED7 TMEM102 TMEM107 TMEM135 TMEM144 TMEM230 TMEM234 TMEM243 TMEM263 TMEM40 TMEM52B TMEM53 TMEM87B TMEM9B TMOD3 TMPRSS5 TMSB4X TMTC3 TMX1 TMX3 TNC TNIK TPK1 TPX2 TREX1 TRIM45 TRIQK TRIT1 TSPAN2 TSPAN31 TSPO TTC23 TTC39A TTLL1 TUBA1A TVP23B UACA UBE2E1 UBE2K UBXN2A UEVLD UQCRH USP18 VAMP7 VAPA VIPAS39 VIPR1 VMP1 VPS13C VPS4A VPS4B VPS9D1 VXN WDR35 WLS YAP1 YIPF6 YRDC ZCRB1 ZCWPW1 ZFP41 ZMYM6 ZNF184 ZNF362 ZNF644 ZNF675 ZNF775 ZNF860 ZP3 ZSWIM7 ZZZ3
